Paper: PMC11951637
Source: Rummagene, which extracts columns of genes from supplementary tables. Genes are given as human symbols even where the study used another organism, and not in the table's order.

Column: 12885_2025_13936_MOESM2_ESM.xlsx-Table_S1_TOP30_Protein-HCT116; 12885_2025_13936_MOESM2_ESM.xlsx-Table_S1_TOP30_Protein-Unnamed_2
Genes (30): CCSER1, LRP1B, KAZN, CNTNAP2, RUNX1, NRXN3, MACROD2, VPS13B, ZFPM2, EYS, CAMTA1, CSMD1, DLG2, LRMDA, CTNNA3, PDE4D, FHIT, TBC1D5, TRAPPC9, GRID2, ZFHX3, PRKG1, MAGI2, ANKS1B, CDH13, GSE1, DAB1, PTPRD, RBFOX1, RBFOX3

Column: 12885_2025_13936_MOESM2_ESM.xlsx-Table_S1_TOP30_Protein-HCT15; 12885_2025_13936_MOESM2_ESM.xlsx-Table_S1_TOP30_Protein-Unnamed_7
Genes (30): GPC5, AUTS2, KAZN, DAB1, DLG2, PRKN, ZFHX3, EYS, PTPRT, LRMDA, LSAMP, GRID2, TENM2, LRP1B, RUNX1, NRXN3, AGBL4, CTNNA2, CTNNA3, PDE4D, FHIT, PTPRD, ANKS1B, CNTNAP2, DPP10, CSMD1, ROBO2, MACROD2, CAMTA1, RBFOX1

Column: 12885_2025_13936_MOESM2_ESM.xlsx-Table_S1_TOP30_Protein-DLD1; 12885_2025_13936_MOESM2_ESM.xlsx-Table_S1_TOP30_Protein-Unnamed_12
Genes (30): CTNNA2, NRXN1, WWOX, LRP1B, LRMDA, AGBL4, PTPRN2, DAB1, PRKN, RBFOX1, CTNNA3, CAMTA1, PDE4D, DLG2, TENM2, PTPRD, CNTNAP2, CSMD1, EYS, RUNX1, MACROD2, AUTS2, OPCML, ROBO2, KAZN, ZFHX3, TRAPPC9, FHIT, PTPRT, NRXN3

Column: 12885_2025_13936_MOESM2_ESM.xlsx-Table_S1_TOP30_Protein-HT29; 12885_2025_13936_MOESM2_ESM.xlsx-Table_S1_TOP30_Protein-Unnamed_17
Genes (30): EEF2, CNTNAP2, DLG2, OPCML, NTM, SHANK2, ACTB, PTK2, TRAPPC9, LRP1B, PLEC, CDH4, LSAMP, CTNNA3, MAP7, AHNAK, DAB1, KIF1C, PTPRT, AUTS2, KRT18, ANP32B, EYS, CNTN5, PTPRD, PTPRN2, KRT8, ASAP1, ZFHX3, RBFOX1

Column: 12885_2025_13936_MOESM2_ESM.xlsx-Table_S1_TOP30_Protein-RKO
Genes (29): PTPRD, CNTNAP2, RUNX1, ANP32B, NRXN3, ZFPM2, ROBO2, KIF1C, CSMD1, CSMD3, MACROD2, DAB1, ZFHX3, PTPRT, EEF2, ASTN2, DLG2, SKIDA1, EYS, CTNNA3, PDE4D, CTNNA2, VPS13B, RPL8, TRAPPC9, NUCLEOLIN, LRP1B, DMD, RBFOX1

Column: 12885_2025_13936_MOESM2_ESM.xlsx-Table_S1_TOP30_Protein-Unnamed_22
Genes (30): ANP32B, EEF2, ASTN2, MACROD2, KIF1C, RBFOX1, ROBO2, MT-ND6, PTPRT, ZFPM2, DAB1, CSMD3, VPS13B, EYS, TRAPPC9, RUNX1, ZFHX3, NRXN3, PTPRD, DLG2, DMD, CNTNAP2, SKIDA1, NUCLEOLIN, CSMD1, PDE4D, CTNNA3, CTNNA2, LRP1B, RPL8
